Gene lists read by software from the paper's tables and supplementary files (Rummagene). Names were converted to human gene symbols, whatever the organism studied; row order is not kept.

Genes (8): CLIC1 GPANK1 PRB3 MSH5 BAG6 PPT2 WHR1 C6orf47
Column: v1.xml-Table_1-Tracker_ID

Paper: PMC13500604
